Paper: PMC12469843
Gene lists read by software from the paper's tables and supplementary files (Rummagene). Names were converted to human gene symbols, whatever the organism studied; row order is not kept.

Column: ijms-26-09009.nxml-Table_1-Gene
Genes (10): TREM2 PILRA ABI3 CD33 EPHA1 MS4A6A CLU HLA-DRB1 CR1 ABCA7

Column: ijms-26-09009.nxml-Table_2-Surface_Marker
Genes (7): CD44 NOTCH1 CD274 CD38 CD47 B2M GPNMB
